Paper: PMC11938024
Gene lists read by software from the paper's tables and supplementary files (Rummagene). Names were converted to human gene symbols, whatever the organism studied; row order is not kept.

Column: ADMA-37-2413413-s001.xlsx-Table_S1a_DE_Genes_analysis-Table_S1a_Differentailly_expressed_genes_Control_vs_NPs_treated_THP1
Genes (676): A2M ABAT ABCA7 ABCC10 ABCC2 ABCC3 ABHD3 ABRAXAS1 ACADVL ACAT2 ACKR3 ACOT7 ACSM1 ACTA2 ACTB ACTG1 ACTR5 ACYP1 ADAM11 ADAM8 ADAMTS13 ADAMTS14 ADAMTS4 ADAT2 ADCY4 ADM2 ADRA2A AK8 ALDH1B1 ALDOA ALS2CL AMY2A ANAPC11 ANKZF1 ANO9 ANTXR1 ANXA6 AP1G2 APOA1 APRT ARAP2 ARHGAP10 ARHGAP33 ARSA ASB13 ASCL2 ASS1 ATAT1 ATF5 ATP2C2 ATP4A ATP6V0D2 AURKB B3GALT1 B3GLCT B3GNT9 BACH1 BBS2 BCAS4 BDKRB2 BDP1 BGLAP BLNK BTG4 BTNL9 C3 CABP4 CACNA2D4 CACNG5 CADM2 CALHM3 CAMK1 CAPN3 CAPNS1 CARD8 CASKIN2 CATSPER2 CBX7 CCDC74B CCKBR CCN1 CCN2 CCND3 CD58 CD80 CD96 CDC7 CDH4 CDK20 CDK5R2 CDKAL1 CELA2A CEP43 CHN2 CHRDL2 CHRNA9 CHRNB2 CHST1 CHST13 CHSY3 CHTF18 CIPC CKAP4 CKM CLCF1 CLCNKB CLDN7 CLEC4G CLEC6A CLIC2 CLSTN2 CNGA1 CNOT3 CNTFR COL10A1 COL12A1 COL2A1 COL7A1 COL8A1 COQ10A COTL1 COX7C CPB2 CRABP1 CRB1 CRB3 CRYBA4 CSAD CTNNA2 CTSK CUL9 CWC25 CXCL1 CXCL6 CYC1 CYP2A7 CYP2W1 D2HGDH DAPK3 DCSTAMP DDX17 DGKA DNAH1 DPYSL3 DRP2 DYNC1LI2 DYNLRB2 DYNLT1 E2F5 ECH1 EDARADD EDN1 EEF1A1 EEF1A2 EEF2 EGR1 EGR2 EGR3 EHD1 EIF3C EIF3CL ELAVL3 ENGASE ENOX1 ENPP2 ENTPD4 EPHX1 EXTL2 F5 FAAP24 FAN1 FANCD2 FBL FBXL6 FCGR3A FCN3 FDX1 FER1L5 FERMT3 FGD5 FITM2 FLI1 FMO1 FOLH1 FOXC1 FSCN1 FSCN2 FST FTL FXYD1 FZD4 G6PD GABRR2 GALNT12 GALNT15 GALT GAS1 GATA4 GBP1 GBX1 GDPD3 GGT1 GJA3 GJA5 GJB3 GLA GLP2R GNA12 GNA15 GPI GPLD1 GPR150 GPR25 GPR27 GPR65 GPRIN1 GPT2 GRAP GRINA GSK3A GSR GSTK1 GZMB H1-1 H1-2 H1-4 H1-5 H1-8 H2AC11 H2AC12 H2AC14 H2AC15 H2AC17 H2AC20 H2AC21 H2AC25 H2AC4 H2AC6 H2AC8 H2AX H2BC12 H2BC14 H2BC15 H2BC17 H2BC18 H2BC21 H2BC6 H2BC7 H3C15 H3C4 H3C8 H4C13 H4C2 H4C5 H4C9 HAS2 HCAR3 HCCS HES7 HMGA1 HOXA4 HPSE HSD17B3 ID1 IFI6 IFT27 IFT43 IKBKB IL11RA IL17RD IL23A IL4I1 IMPDH2 ING4 INO80B INSL4 IPO5 IQGAP3 IRF6 ITGA7 ITGA9 ITGAX ITGB3 ITGB8 ITPKC KAT14 KCNB1 KCND3 KCNH1 KCNH6 KCNH7 KCNIP4 KCNJ5 KCNK17 KCNK7 KCNN1 KCNS1 KCTD6 KDM5D KDM6A KIF5C KIFC2 KISS1R KLHL3 KLKB1 KNG1 KRT86 KRTAP5-10 LAMA5 LAMB2 LAMP3 LCN12 LHPP LINGO1 LPAR2 LPIN3 LRG1 LTB4R LTBP4 LUC7L3 LYSET MAD2L2 MADCAM1 MAGEA4 MAMLD1 MAN2A2 MAN2C1 MAP1B MAPK11 MARCO MAT2A MATN4 MCHR2 MCOLN2 MDH2 ME3 MED16 METTL3 MFAP2 MICA MIOX MIXL1 MKNK1 MLXIPL MMP13 MND1 MORC1 MPP3 MPZ MRM3 MRPL32 MRPS2 MRPS23 MUC1 MVP MYBPC3 MYH6 NADSYN1 NBEAL2 NCAM1 NCAN NCF1 NCK2 NCKAP1 NDOR1 NDUFAF7 NDUFB2 NEK1 NEUROD1 NHLRC3 NIPA1 NIPAL1 NIPAL4 NLRC3 NMRAL1 NMU NOD2 NOTO NPTN NR3C2 NR4A3 NR5A1 NR6A1 NSMCE1 NSUN6 NUDT10 NUP42 NXT1 ODAD1 OGT OLFML3 OLR1 OPRL1 OPTN OR10AG1 OR14A16 OR1K1 OR2A1 OR2A4 OR2A42 OR2W3 OR5K1 OR6B2 ORMDL1 OXTR P2RY6 PAN2 PARP10 PARP6 PCBD1 PCDH7 PCDH9 PCDHA1 PDE2A PDGFB PDGFRB PELI3 PENK PFKFB2 PGAM1 PGAM2 PGLS PHC1 PHGDH PIAS3 PIDD1 PIF1 PIGG PIGM PIP PITX2 PIWIL2 PKD2 PKM PKN1 PLA2R1 PLD2 PLEKHA1 PLEKHA5 PLEKHG1 PLEKHG2 PLEKHG4B PLPPR5 PMEL PMF1 PNPLA3 PNPLA7 POLR1E POM121L2 POTEE PPIL2 PPM1D PPOX PPP2R1A PPP2R5B PRDM7 PRDX4 PRELID1 PRICKLE1 PRKG2 PROK2 PRR22 PRSS23 PRSS3 PRTN3 PSMB9 PTGFR PTH PTHLH PTK6 PXMP2 QTGAL RAB11FIP3 RAB24 RAB27B RAB3A RAB44 RACK1 RAD9A RAPGEF3 RBL2 RBM39 RBM4 RBP4 REC8 RFC4 RFFL RFNG RHD RHOF RHOT2 RHPN1 RIMKLB RIN3 RIPK3 RLBP1 RLN3 RPL10A RPL13A RPL19 RPL23 RPL23A RPL26 RPL27A RPL28 RPL30 RPL31 RPL35 RPL7 RPL7A RPLP0 RPLP1 RPRD2 RPS11 RPS14 RPS20 RPS5 RPS6KA2 RPS8 RPSA RYR1 RYR2 S1PR5 SALL1 SALL4 SAT1 SCTR SEC16B SEC31B SECISBP2 SELPLG SERPINB2 SF3B3 SFTPA1 SGMS1 SGSM3 SH2B1 SH3D19 SHC3 SHH SHISA5 SHMT2 SIGLEC1 SLC13A5 SLC17A9 SLC18A1 SLC1A3 SLC25A27 SLC25A28 SLC25A37 SLC25A5 SLC26A3 SLC26A6 SLC26A7 SLC28A1 SLC29A2 SLC29A4 SLC2A14 SLC2A7 SLC30A8 SLC43A2 SLC45A2 SLC6A16 SLC6A6 SLC9A3 SLCO2B1 SMN1 SMN2 SMPD1 SNRPD1 SPCS2 SPG7 SPPL2B SPTBN5 SPTLC3 SRI SRSF5 SRSF6 SS18L1 STAG3 STAT2 STEEP1 STX16 STX2 SUFU SUMO1 SYDE1 SYN1 SYNE2 SZRD1 TAF1C TAT TBCC TBXT TCHH TCIRG1 TDRD9 TECR TEX12 TFAP2E TFPI TGFA THBS3 TIGD7 TIMM23 TIMP1 TIMP3 TKT TLE5 TLL2 TM7SF2 TMEM259 TMEM86B TNFRSF17 TNFRSF25 TOMM7 TPH1 TPI1 TPM2 TPSD1 TRAPPC6A TRIB3 TRIM22 TRPC7 TSPYL4 TTPA TUBA1A TUBA4A TUBA8 TUBG2 TUBGCP6 TUT4 UBE2R2 UBE2T UQCRC1 UROC1 USP2 USP22 USP43 UVSSA VAMP8 VASH1 VAT1 VPS29 VPS37D VTN WFS1 WIPF3 WNT8A XAF1 XRCC3 YPEL1 ZC3H8 ZFP14 ZNF157 ZNF17 ZNF223 ZNF256 ZNF26 ZNF317 ZNF331 ZNF34 ZNF343 ZNF354A ZNF354B ZNF385A ZNF426 ZNF461 ZNF471 ZNF514 ZNF589 ZNF628 ZNF681 ZNF692 ZNF703 ZNF860

Column: ADMA-37-2413413-s001.xlsx-Table_S1b_DE_Proteins_analysis-Unnamed_1
Genes (72): AARS1 ADSS2 ALDH2 ANXA6 ATP5PO ATP6V1H CACYBP CAT CBX3 CCAR2 CCT6A CDK6 CES1 CFL1 CLEC2A CLIC1 CNN2 COMT COPG1 CSE1L CTPS1 DDX3X DDX5 DHX15 DLD DNAJA1 ETFA EZR GANAB GLUD1 GSN H2AC21 H2BC12 H3-4 H3C14 HBA1 HDGF HNRNPA3 HSPA2 HSPA4 LARS1 MCM7 MSN NME1-NME2 NSF PA2G4 PCDH19 PFDN2 POTEE PPP1CB PRDX1 PSMB3 PTPN7 RCC2 RNASET2 RPL24 RPL27A RPLP0 RPS11 RPS21 RPS27 RPS28 SLC25A3 SUPT16H TLN1 TMED10 TRRAP TUBB4B VDAC1 WARS1 YARS1 ZW10
